Paper: PMC8212118
Source: Rummagene, which extracts columns of genes from supplementary tables. Genes are given as human symbols even where the study used another organism, and not in the table's order.

Column: AJH-96-E331-s001.docx-1-Gene
Caption: follow‐up evaluation performed between 31–119 days (median: 56 days) after initial diagnosis of Covid‐19 (**Figure S1**)  Appendix S1: Supporting Information  Click here for additional data file
Genes (30): TP53 BRAF U2AF1 CALR IDH2 NRAS MPL ABL1 JAK2 DNMT3A HRAS SF3B1 IDH1 ETV6 KIT ZRSR2 NPM1 ASXL1 CEBPA TET2 EZH2 PTPN11 CSF3R FLT3 WT1 SETBP1 KRAS CBL RUNX1 SRSF2
